Source: Rummagene, which extracts columns of genes from supplementary tables. Genes are given as human symbols even where the study used another organism, and not in the table's order.

Genes (12): ABCB1 ABCB10 ABCB5 ABCB8 ABCC1 ABCC10 ABCC2 ABCC3 ABCC4 ABCC5 ABCG2 GAPDH
Column: 12935_2018_Article_625.nxml--Gene
Caption: The MDA-MB-**4**  List of downregulated proteins in the Dox- and Sul-treated MDA-MB-468 cellsDox + SulRPL4RPL17RPL24RPL27ARPL37ARPS3AEIF1AYEIF1AXEIF4G1EIF3 JEIF6NANA2NANAEEF1B2HNRNPDMKNK1HNPNPCKHDRBS1HMGA1SRRTC14orf39HNRPDLZFP161BLZF1DPF1HIST1H1ESRSF10SYNCRIPTRA2AABCB1ABCG2ABCA8ATP1A4STX8WASF1ARPC2ARPC3IQGAP1MYL6BWDR67LMNACALUTMPOKIF15DNAJA1CCT5CCT2CHORDC1CDC37PSMD7PSMB3PSMA4USP43ENO4PCK2ALDOCCOX5ACYB5BUQCRC1CHCHD3DLSTPDHA1API5EGFRAKAP9ARHGDIAPPP1CA

Genes (63): ABCA8 ABCB1 ABCG2 AKAP9 ALDOC API5 ARHGDIA ARPC2 ARPC3 ATP1A4 BLZF1 C14orf39 CALU CCT2 CCT5 CDC37 CHCHD3 CHORDC1 COX5A CYB5B DLST DNAJA1 DPF1 EEF1B2 EGFR EIF1AX EIF1AY EIF4G1 EIF6 ENO4 H1-4 HMGA1 HNRNPD HNRNPDL IQGAP1 KHDRBS1 KIF15 LMNA MKNK1 MYL6B PCK2 PDHA1 PPP1CA PSMA4 PSMB3 PSMD7 RPL17 RPL24 RPL27A RPL37A RPL4 RPS3A SRRT SRSF10 STX8 SYNCRIP TBC1D31 TMPO TRA2A UQCRC1 USP43 WASF1 ZBTB14
Column: 12935_2018_Article_625.nxml--Abbreviation

Paper: PMC6123926
